Source: Rummagene, which extracts columns of genes from supplementary tables. Genes are given as human symbols even where the study used another organism, and not in the table's order.

Genes (42): SFTPA1, NECTIN1, NECTIN3, L1CAM, MFGE8, DSC3, TFRC, KRT5, SFTPD, NECTIN4, WT1, KRT3, KRT18, KRT20, KRT15, MST1R, F11R, EPCAM, CEACAM6, PGF, DDR1, JAM3, CEACAM1, KRT14, BIRC5, NID1, JAM2, CALCA, KRT19, KRT17, KRT12, KRT10, CD276, HSPB1, KRT8, CDH1, MUC1, KRT7, CD46, ICOSLG, FASLG, ALCAM
Column: pone.0233899.s005.docx-0-Gene
Caption: cell-specific genes were compiled. The “consensus” genes and corresponding publications are presented in the (**S1**)  Literature based consensus epithelial markers.(DOCX)  Click here for additional data file

Genes (46): ABCB9, ABCE1, ABCA5, ABCF3, ABCD1, ABCC3, ABCA13, ABCA10, ABCB8, ABCA1, ABCA12, ABCC11, ABCA3, ABCC6, ABCB5, ABCA8, ABCG8, ABCC10, ABCD2, ABCC12, ABCC9, ABCB10, ABCA2, ABCG4, ABCG1, ABCF2, ABCA4, ABCB4, ABCF1, ABCC4, CFTR, ABCB1, ABCB7, ABCB11, ABCA9, ABCD4, ABCG2, ABCC8, ABCA7, ABCA6, ABCC5, ABCD3, ABCC1, ABCC2, ABCB6, ABCG5
Column: pone.0233899.s013.xlsx-Sheet1-Fig_9A
Caption: 37, 38. Detailed description of the selected genes and relevant references are presented in **S9 Table**  Gene names and relevant references for ATP cassette-binding (ABC) efflux pumps (Fig 9A), solute carrier (SLC) transporters (Fig 9B), and solute carrier organic anion (SLCO) transporters (Fig 9C).(XLSX)  Click here for additional data file

Genes (48): SLC9A3, SLC23A2, SLC22A10, SLC25A4, SLC37A4, SLC37A3, SLC47A2, SLC22A4, SLC30A2, SLC22A5, SLC22A16, SLC6A16, SLC37A1, SLC22A1, SLC15A1, SLC47A1, SLC22A6, SLC10A1, SLC22A2, SLC16A6, SLC16A2, SLC45A3, SLC16A5, SLC52A3, SLC22A9, SLC2A12, SLC6A19, SLC16A14, SLC22A31, SLC30A5, SLC7A5, SLC22A13, SLC33A1, SLC37A2, SLC2A7, SLC22A12, SLC7A8, SLC15A2, SLC41A1, SLC22A11, SLC22A8, SLC30A7, SLC22A7, SLC30A4, SLC38A2, SLC6A14, SLC22A3, SLC31A1
Column: pone.0233899.s013.xlsx-Sheet1-Fig_9B

Genes (11): SLCO3A1, SLCO1A2, SLCO4A1, SLCO6A1, SLCO5A1, SLCO4C1, SLCO1C1, SLCO2B1, SLCO1B1, SLCO1B3, SLCO2A1
Column: pone.0233899.s013.xlsx-Sheet1-Fig_9C

Genes (172): PCSK5, ECSCR, NHERF2, PLEKHG1, TEK, SOX17, THSD1, DIPK2B, KCNN3, MAP3K11, C2CD4B, MMRN2, NOD1, ELFN1, CRIP2, LRCH1, CARD6, DIPK1B, LRRC70, RAI14, RAMP2, TM4SF1, AP1S2, CD34, VWF, SHC1, VWA1, F2RL3, TMOD2, TMEM255B, CYTL1, DLL4, GPR146, LRRC8C, KDR, FZD4, PLVAP, SCARF1, SOX18, PKN3, ASB9, ADAM15, PDE2A, INHBB, RAPGEF5, RDX, GARRE1, PLK2, NOS3, ZNF366, KLHL4, KLHL3, AVPR2, ZNF521, ICAM2, CD93, RUNDC3B, MFAP3, FAM167B, DUSP6, PCDH17, FUT1, VEGFC, CYYR1, ORAI1, SHROOM4, DEPP1, RIMKLB, INSR, SWAP70, CALCRL, NR5A2, RASIP1, VIP, BMX, JCAD, PLEKHO2, SLC5A4, EMP1, TNFRSF11B, RAPGEF4, GRB10, SH3BP5, SOX7, GPR4, GASK1B, RELL1, ZNF792, PDGFD, PALMD, ADGRL4, ENG, CDK17, GALNT15, CD109, GALNT18, GJA1, KANK3, LMO2, TPM3, GIPC2, DOCK9, CDH5, RPS6KA2, GLUD2, ITGA5, SMAD1, RFK, MFNG, S1PR1, IFI27, NRN1, HOXD8, FAM89A, PROS1, ANO2, TNFAIP1, EGFL7, FLT4, ACE, CCM2L, APLNR, HOXB7, MYCT1, IL3RA, CD300LG, CD200, ITGA9, TIE1, SEMA3G, FAM241A, SCARB1, USHBP1, PROCR, CLIC2, APP, ADPRH, TGFBR2, HEG1, MAPK11, SLC35G2, CPNE8, HOXD1, CLEC14A, HOXD9, LHX6, NPR1, CLDN5, ABCG1, SEC14L1, ARHGEF15, SNRK, SHE, EHD4, TLL1, RGCC, ITGA6, ENTPD1, PODXL, JAG2, PNP, DOCK4, PECAM1, NOTCH4, TCN2, HHEX, CPLX1, ARHGAP31, ARL15, NOVA2, HYAL2, WWTR1
Column: pone.0233899.s008.xlsx-Sheet1-Human_prostate-associated_cell_type-specific_genes
Caption: the human prostate cell type-specific genes identified in the RNA-Seq data is presented in **S4 Table**  Cell type-specific genes identified for human prostate endothelial cells (176 genes), epithelial cells (48 genes), and stromal cells (46 genes).(XLSX)  Click here for additional data file

Genes (47): GJC3, TMC4, NIPAL2, GALNT7, VSIG2, FMO5, LGR4, CLDN7, NAALADL2, SLC35A3, ALCAM, KRT18, IRX5, ENTPD5, F2RL1, DHCR24, SMPDL3B, LTF, SLC44A4, C2orf72, GDF15, ARHGEF38, SDC4, CDS1, SCCPDH, SLC10A5, MARVELD2, SGMS2, NDFIP2, SLC9A7, EPCAM, LIPH, SLC25A10, ABHD17C, SLC2A10, OCLN, CDC50B, USP54, CLDN12, ST14, DEFB1, PEX13, AQP3, CROT, TACSTD2, LPCAT3, LDAF1
Column: pone.0233899.s008.xlsx-Sheet1-Unnamed_1

Genes (43): P2RY14, GLIS1, TRIM9, EYA1, LAT, CPA3, MS4A2, CDK15, SUSD5, KCNH2, TRPA1, PCOLCE2, SIGLEC6, TPSB2, CTSG, FOXP3, ASB2, PDZRN4, DOCK10, ADRA1A, PAPPA, CASQ2, FAIM2, HPGDS, ENPP6, BEND6, CD40LG, CSDC2, CCR4, ABCA9, FBLN1, CRLF1, SGCA, CPEB1, TPSAB1, HDC, KLHL41, IL17A, CAMK4, P2RX2, TAGLN, MMP23B, MYOM1
Column: pone.0233899.s008.xlsx-Sheet1-Unnamed_2

Genes (42): EPOR, STAB2, PTPRC, MCAM, CLEC4M, PECAM1, VWF, PDPN, FLT4, FABP5, EGFL8, S1PR2, ACKR2, TNFRSF1B, SELE, IL1R1, F3, BSG, TNFRSF10A, TNFRSF10B, SELP, CD36, ICAM1, ENG, S1PR1, CDH5, ESAM, ICAM2, FLT1, LYVE1, ITGB2, KDR, CD93, CLP1, TEK, PROCR, SELPLG, TNFRSF1A, VCAM1, IL13RA1, CD34, CD160
Column: pone.0233899.s006.docx-0-Gene
Caption: were compiled. The “consensus” genes and corresponding publications are presented in the (S1 & **S2**)  Literature based consensus endothelial markers.(DOCX)  Click here for additional data file

Genes (38): SULT1A2, HSD3B2, SRD5A3, SULT2A1, HSD11B2, GUSB, SULT1C2, HSD17B3, UGT2B15, UGT2B17, HSD17B7, SULT6B1, CYP11B2, SRD5A2, CYP11B1, STS, SULT1B1, HSD17B4, AKR1C3, HSD17B10, SULT1A4, HSD17B2, HSD17B6, CYP17A1, SULT4A1, HSD3B1, SULT1A1, CYP11A1, AKR1C1, SULT1C3, UGT2B7, SULT1A3, SULT1E1, SULT1C4, CYP19A1, CYP21A2, SRD5A1, AKR1C2
Column: pone.0233899.s012.xlsx-Sheet1-Adrogen_metabolic_enzyme_gene
Caption: functions of individual enzymes. The list of genes and relevant references are presented in **S8 Table**  Selected androgen metabolic enzyme genes and corresponding references.Genes are presented in the order that they appear in Fig 8A and 8B.(XLSX)  Click here for additional data file

Genes (173): HEY2, PIAS2, PSPC1, HSPA4, FLNA, CASP8, PRMT1, TMF1, SFRP1, NCOA3, PSIP1, FKBP5, RNASEL, PSMC3, HDAC7, WDR77, HEY1, BRCA2, SUMO2, TRIM68, HIPK3, CAV1, PAK6, ZMIZ2, SMARCA2, PATZ1, EP300, SMARCA4, CCNE1, CCND1, MACROD1, PPARGC1A, MDM2, SUMO1, ANP32A, PRPF6, HIP1, RBAK, PLAGL1, PTPA, ZMIZ1, TOB1, SMARCE1, FHL2, KDM1A, PA2G4, DNAJB1, PPP1CC, PARK7, PTEN, CDC25B, PSMC3IP, FKBP4, STUB1, MED1, CTDSP2, PIAS1, TNK2, RANBP9, CTNNB1, GLI2, SENP1, TAGLN, PXN, ARRB2, SFPQ, CBX1, TRIM24, PRDX1, MAK, RACK1, PELP1, PKN1, UBA3, HSP90AA1, USP10, KAT2B, DNAJA1, EFCAB6, ETV1, GSK3B, SMARCD1, GAK, UBE2I, VAV3, APPL1, RNF4, ARHGDIA, KAT5, CREBBP, BAG1, RAD9A, TAF1, RB1, STAT3, AATF, UXT, DCAF6, DYRK1A, ARID1B, HTATIP2, TRIP4, NSD1, ATAD2, SORBS3, COPS2, SMARCC1, YY1, BRCA1, RCHY1, NRIP1, TCF4, SRA1, RBM14, APPBP2, SUMO3, PIAS3, ARID1A, CARM1, TGIF1, NELFCD, EHMT2, RPS6KA1, NSD2, CHD8, SMAD3, SRCAP, RAN, KDM4C, GSN, NCOA4, SIRT1, FKBPL, UBE2L3, XRCC5, MKRN1, CDC37, SART3, ZNF318, LATS2, CALCOCO1, UBE3A, CDC25A, HNRNPA1, NCOR2, PNRC1, TGFB1I1, RAD54L2, NCOA1, PIAS4, NCOR1, NCOA2, ACTN4, KDM3A, DDX17, PRKDC, NCOA6, TSG101, KDM5B, ARID5A, RNF14, TLE5, DDX5, JUND, RNF6, KHDRBS1, XRCC6, SVIL, NONO, SGTA, PAWR, CDK6, TOB2
Column: pone.0233899.s010.xlsx-Base_mean-AR-coregulator
Caption: of the differentially and commonly expressed co-regulators identified in these comparisons are presented in (**S6 Table**)  Expression of 173 AR co-regulator genes compared between cell types.Base means are presented in the first tab (“Base mean”). Comparisons between cell types are presented in separate tabs “Epi vs Endo”, “Epi vs Stroma”, and “Endo vs Stroma”.(XLSX)  Click here for additional data file

Genes (26): CCND1, PPARGC1A, FHL2, MAK, BAG1, MACROD1, RAN, CDK6, SMARCC1, EFCAB6, SMARCA4, SMARCE1, PELP1, SMARCA2, BRCA2, BRCA1, APPL1, PRKDC, NCOA4, SMARCD1, PAK6, TRIM68, KHDRBS1, SMAD3, PSMC3, NCOA2
Column: pone.0233899.s010.xlsx-Epi_vs_Endo-Epi_vs_Endo

Genes (26): CAV1, ATAD2, TAGLN, ARHGDIA, LATS2, ARRB2, GLI2, ETV1, HEY2, GSN, TCF4, ZMIZ1, HEY1, HIP1, RB1, PXN, HDAC7, PSIP1, TGFB1I1, FLNA, ARID5A, HIPK3, CDC37, TOB1, PKN1, CDC25B
Column: pone.0233899.s010.xlsx-Epi_vs_Endo-Unnamed_1

Genes (121): FKBPL, NCOA1, CBX1, SUMO2, PTEN, KDM4C, EHMT2, PNRC1, CALCOCO1, DDX5, CTNNB1, RCHY1, ARID1A, NONO, MKRN1, EP300, PSMC3IP, FKBP5, MDM2, PTPA, PIAS4, NCOR1, GSK3B, JUND, RAD54L2, KDM3A, SRA1, AATF, KAT2B, CREBBP, RBAK, CARM1, NSD1, CTDSP2, SENP1, NRIP1, TRIP4, VAV3, SFPQ, UBA3, ZMIZ2, HSP90AA1, TRIM24, SFRP1, PARK7, UXT, TSG101, PIAS3, PATZ1, RNF4, KDM5B, ACTN4, DNAJB1, YY1, HTATIP2, SVIL, DCAF6, PIAS1, PPP1CC, PA2G4, NCOA3, WDR77, FKBP4, USP10, STAT3, PRPF6, CCNE1, RBM14, PLAGL1, CHD8, ZNF318, UBE2L3, RNF14, RANBP9, TGIF1, RACK1, UBE3A, CDC25A, ARID1B, RPS6KA1, GAK, NELFCD, RAD9A, SUMO3, TOB2, SORBS3, NCOR2, HSPA4, KAT5, KDM1A, SGTA, DNAJA1, NSD2, STUB1, SRCAP, RNF6, ANP32A, PSPC1, PIAS2, CASP8, RNASEL, TAF1, SIRT1, TLE5, MED1, DYRK1A, XRCC6, COPS2, UBE2I, APPBP2, PRDX1, PRMT1, TMF1, TNK2, NCOA6, HNRNPA1, SART3, SUMO1, DDX17, XRCC5, PAWR
Column: pone.0233899.s010.xlsx-Epi_vs_Endo-Unnamed_2

Genes (6): VAV3, BAG1, TRIM68, RPS6KA1, FHL2, MACROD1
Column: pone.0233899.s010.xlsx-Epi_vs_Stroma-Epi_vs_Stroma

Genes (18): HEY2, GSN, TAGLN, CAV1, SFRP1, GLI2, FLNA, PKN1, CDC25B, ARRB2, TGFB1I1, ARID5A, HEY1, ETV1, HIP1, CASP8, TOB1, TCF4
Column: pone.0233899.s010.xlsx-Epi_vs_Stroma-Unnamed_1

Genes (149): FKBP4, PSMC3, PTEN, RANBP9, PRKDC, RNASEL, CCNE1, BRCA2, NCOA2, APPL1, DNAJB1, SART3, TMF1, CDC25A, CARM1, TOB2, KDM1A, TRIM24, SMAD3, MKRN1, PARK7, CALCOCO1, SUMO2, ZMIZ2, CCND1, BRCA1, CTDSP2, NSD1, AATF, LATS2, HNRNPA1, CHD8, CTNNB1, SUMO3, PAWR, UBA3, COPS2, NCOR1, PRMT1, PELP1, TNK2, NCOA3, APPBP2, RCHY1, RACK1, YY1, HSP90AA1, RB1, UBE2L3, KAT5, RBM14, SORBS3, PRDX1, SMARCA2, CBX1, ZMIZ1, NRIP1, FKBPL, SRCAP, KDM3A, CDK6, UBE3A, ANP32A, GSK3B, DCAF6, DYRK1A, GAK, ATAD2, USP10, PSMC3IP, SRA1, NCOA4, PIAS3, MAK, SMARCA4, NCOR2, PRPF6, PSPC1, MDM2, NONO, SENP1, XRCC6, HTATIP2, SFPQ, MED1, RNF14, ARID1A, SGTA, PA2G4, SIRT1, NSD2, DNAJA1, EHMT2, ARID1B, ACTN4, RBAK, EFCAB6, RAN, DDX17, KDM5B, RNF6, PXN, KAT2B, RNF4, PTPA, HSPA4, UXT, PATZ1, PAK6, CREBBP, PSIP1, JUND, SUMO1, RAD54L2, SMARCC1, KHDRBS1, PIAS2, TGIF1, ZNF318, XRCC5, TLE5, UBE2I, SMARCD1, PNRC1, PPARGC1A, STAT3, RAD9A, FKBP5, TSG101, WDR77, SMARCE1, PIAS1, TRIP4, NCOA1, ARHGDIA, KDM4C, NCOA6, STUB1, NELFCD, EP300, TAF1, PLAGL1, HDAC7, SVIL, HIPK3, PIAS4, DDX5, PPP1CC, CDC37
Column: pone.0233899.s010.xlsx-Epi_vs_Stroma-Unnamed_2

Genes (9): VAV3, HTATIP2, RNF6, RB1, HEY1, CAV1, SUMO1, CTNNB1, HDAC7
Column: pone.0233899.s010.xlsx-Endo_vs_Stroma-Endo_vs_Stroma

Genes (161): UXT, DDX17, BRCA2, KDM5B, ACTN4, PTEN, STAT3, NSD1, TCF4, EP300, SUMO3, JUND, HNRNPA1, EFCAB6, CBX1, PXN, DCAF6, SENP1, HSPA4, PPP1CC, PNRC1, APPBP2, MED1, PLAGL1, PRMT1, TRIP4, YY1, SUMO2, FLNA, NSD2, TRIM24, PIAS2, MACROD1, NRIP1, PAK6, TMF1, EHMT2, KDM1A, PSMC3IP, UBA3, HIPK3, CARM1, TGIF1, PRPF6, CDC37, PELP1, RAD9A, ANP32A, MKRN1, RBM14, SMARCA4, CCNE1, PIAS1, AATF, RAN, PSMC3, FHL2, UBE2L3, NCOA4, GSN, STUB1, NCOA1, RBAK, KAT2B, SVIL, TAF1, NCOA2, TOB2, FKBPL, TLE5, SORBS3, FKBP5, TGFB1I1, DNAJA1, RACK1, ARHGDIA, PKN1, TOB1, KHDRBS1, RCHY1, MDM2, SFPQ, KDM4C, PA2G4, HIP1, GAK, HSP90AA1, ARID1A, UBE3A, CREBBP, FKBP4, SMARCC1, PATZ1, RNF4, PRDX1, SRA1, PARK7, APPL1, TSG101, MAK, CALCOCO1, PSIP1, DDX5, NCOA3, SGTA, LATS2, UBE2I, CDK6, XRCC6, NCOA6, XRCC5, PPARGC1A, SFRP1, HEY2, CDC25A, PTPA, NONO, BAG1, SMARCE1, CTDSP2, CASP8, COPS2, ARRB2, SMARCD1, SIRT1, RANBP9, SRCAP, RNASEL, ZNF318, SMARCA2, RNF14, USP10, SMAD3, CCND1, TNK2, DYRK1A, PAWR, KDM3A, ARID1B, NCOR2, PSPC1, KAT5, ATAD2, BRCA1, CHD8, WDR77, RAD54L2, NCOR1, DNAJB1, ARID5A, ZMIZ2, GSK3B, NELFCD, CDC25B, ETV1, SART3, PRKDC, PIAS4, ZMIZ1, PIAS3, TRIM68
Column: pone.0233899.s010.xlsx-Endo_vs_Stroma-Unnamed_2

Genes (1134): AMACR, TRPM8, CADPS2, TMX4, MLH1, MTHFS, SEL1L, UTP23, CD44, TSPYL4, EXOSC2, PIGK, OTUD6B, TMEM209, WWC1, HSPA2, MRPS26, IL10RB, TMEM39A, VCL, TBC1D8, ATP6V1C1, SLC25A20, ZC3HAV1, RHOF, HDGFL3, JAG1, NRDC, ERN1, CHEK1, MAP7D1, LPIN1, PGGT1B, IGF1R, SFR1, PITPNA, LIFR, DEGS1, RFT1, FAM111B, RAD54B, LONRF1, FXYD3, THBS1, CSRNP1, SEC61A1, CANT1, ZBTB24, TMEM243, SLC1A3, TMEM161A, C10orf143, RNF181, ROR1, SOD2, RIOK1, ASRGL1, RDH10, GNLY, NAT1, GINS3, TGFBR3, G3BP2, STC2, CAB39L, SLC1A1, ZNF432, ALG6, TENT5C, MTMR1, TTC33, MOSPD1, MAPK6, S100A11, MFN1, GLYATL2, ERG28, WSB2, SNU13, NSMAF, CCL8, GOLM1, MMP10, ISOC2, HIVEP1, MCM2, LRATD2, MRPL42, SDF2L1, TSC2, PUS7L, F3, PHACTR2, BORA, GLB1L2, DSN1, DNMT1, LPL, GOLGA4, TRIM36, SEC22C, RFESD, ELL2, MRPS18A, PAQR5, FAM3C, EAF2, DRG2, SETBP1, TYMS, UBE2E2, PBX3, RXYLT1, MECR, RBPMS, GDI2, LRRC8A, OTUD7B, ZNF527, MPHOSPH9, KIAA0586, ABCA12, SV2A, CLDN12, KBTBD8, SAT1, SLC36A1, H3C12, CD47, TBC1D4, HTRA1, SLC5A3, DNAL1, CA3, MTIF2, FBXW2, GBA2, TOR1AIP1, DIDO1, LSS, PKNOX1, TMEFF2, FMO5, FBXO31, SELENOP, HM13, ADPGK, KLF4, NHERF1, MRPS28, FIRRM, GPM6B, MERTK, FKBP5, STRN3, POLR3E, ST3GAL4, PALS1, EHD4, DGKA, ZBTB16, TSLIG3B, HNRNPD, TRIP13, AZGP1, MBOAT2, SSR3, CLEC11A, RGS2, CDYL2, SCAP, VEGFA, SEH1L, NOSTRIN, SLC68A1, MRPL4, LRIG1, SETD3, FADS1, PIAS1, ZRANB2, TACC2, SHROOM3, CCDC141, CHKA, F8, PNP, ADAT2, INSIG1, TM4SF1, GMPPA, ATAD2B, GBP1, ZFP36L2, KRT19, IDI1, KPNA1, KLHL8, NNT, DCXR, KLK3, TSKU, CPEB3, RBM25, TTC12, LRRFIP2, PIK3AP1, PFKFB2, MCCC2, KIF20A, SNX25, CUL5, NAAA, TMC6, VLDLR, CDCP1, DSG2, PGM3, DNAJC3, STARD3NL, ZNF829, ABCC4, NNMT, RPL29, MICAL2, ZNF165, GFM1, MTHFD1, TASP1, EML1, CSK, MTM1, AVPR1A, CSGALNACT2, OST4, PPP4R3A, MAPRE1, TNPO1, MSH6, MRFAP1, ANKFY1, ELOVL5, CERT1, ATP6V1D, ZBTB10, NAMPT, USP28, PYCR2, ATP6V0D1, CCNQ, GEMIN6, CKB, SEC14L2, AKIRIN1, XPR1, ADGRL1, WDR76, CYRIA, HPGD, PHF19, GPR37, ELK4, DIAPH1, ELMO2, ADRA2A, NDC1, ALG14, RAB11FIP5, FBXO38, SSR1, GPD2, SDHAF3, SNAI2, RCBTB1, RHOBTB3, PTGER4, CASP6, AMMECR1, KLHL20, HSD17B4, PUS7, RHOU, COPS8, IQGAP2, PTPN1, MAGT1, TMEM50B, CBLL1, VPS26B, PTK2B, HNRNPAB, WDR55, SLC45A3, CAPZB, PPIF, ARRDC1, TRAFD1, SLAIN2, INTS10, REP15, CTDSPL2, LPAR3, GLIPR2, HLX, ARHGAP5, MCPH1, SARM1, ERI1, BCAT1, CHMP4A, ZNF280C, NEBL, MPZL1, ATP11B, HOOK3, MAP2K4, DGKG, SLC26A3, SPOCK1, UBE2G1, GRHL1, YOD1, MTMR2, MYBPC1, ST6GALNAC1, SEC24D, PPFIA3, CHD1L, GOLGA2, PINX1, PRDM4, TUT7, CRLS1, FBXO28, DNM1L, TNS3, TCF21, YTHDC2, ELMOD2, ITGAV, ERRFI1, STEAP4, CCNYL1, RPSA2, PDSS1, NCAPG, SMAGP, PTPRZ1, ACACA, ARFIP1, CYBC1, TRAM1, PC, TMEM268, RSU1, NCAPD3, GPT2, PRKCH, PRKAR2A, RAB14, PRKCA, MAK, RAB1A, GALK2, HES6, CRNKL1, RCC1, PRKAR2B, ARL1, HK2, SLC2A3, GTF2A1, ASNS, DCN, NFKBIA, ZNF778, GTPBP3, TPD52, ABCF3, PSMD8, NR2C1, PHF6, NFIB, CCDC90B, ADARB1, PHACTR4, KCTD3, PDK3, ADAMTS1, OTUD1, PPAT, SERTAD3, SLC25A37, TNFRSF10A, KDELR2, HK1, RRBP1, FUT4, PYGB, RGMB, ZNF789, CNN2, ZNF268, FHL2, SLC7A5, PER1, SLC29A1, FBXL8, MLPH, GNA12, ACTA2, DYNLL2, CRADD, MTMR6, CTH, LDLRAD3, WASHC3, CHAC2, RAD51, LAMP3, GRPEL2, DNAJC1, ARIH1, PLEKHB2, UAP1, L3MBTL3, SLC39A6, UCHL5, UGT8, KRT8, PEA15, ARID5B, CROT, DDX18, DCAKD, ENDOD1, PABIR1, SLC30A7, MESP1, USP18, CA13, AGR2, MCM4, DHCR24, EZR, CRIM1, SLC23A2, ORC1, EXOC6, MOCOS, ATF7IP2, PCMTD2, PHLDB2, COL12A1, HMGCR, CDIN1, WWTR1, SLC25A25, MIGA1, ZNRF2, SLC47A1, JPH1, FECH, ILF3, FUCA2, SPCS2, ITGB1, DNM2, SLC22A5, ZBTB1, PARM1, ARK2N, ORM2, PHB1, DUSP4, DNAH7, LANCL2, PREX2, FERMT2, SHMT2, E2F1, SORD, ZNF667, TMEM14C, SPECC1L, CAMKK2, PASK, MAP2, HAPLN3, SUPT16H, MELK, ZWINT, ISG20, HSD3B7, NUP58, SPCS3, GHR, RNGTT, CCDC15, NT5DC1, ANK1, PHF8, XKR6, CLGN, GMPPB, JPT1, KMT5A, HOMER2, MRPL33, EDEM3, IGF1, SEC24B, BOP1, CARD8, DHCR7, MALT1, NDFIP2, PRDX6, SLC35F2, NUDT16L1, RFC3, DTNA, SPDEF, GJA1, ZFP36L1, RPN1, AFF3, RARS2, UBXN2B, ERMARD, IDH1, ACOX1, DPYSL3, MRPS23, SLC29A2, GBF1, ZNF589, RRP15, SLC35D4, FNBP1L, TFB1M, HIF1AN, ZNF257, GALE, XPNPEP1, TBC1D1, ACADL, MRPS35, CBR3, LMNB1, CHRNA2, SND1, CLPTM1L, UBE2J1, TWSG1, ST8SIA6, SPRED1, SEC24A, KCNN2, TM2D2, LAMC1, SMPD2, RPIA, VIPR1, ZNF613, DERL2, TIMM21, DAGLA, HERPUD1, CSRP2, FASTKD2, TRAF5, METTL21A, PEX3, CEP57L1, TRIM33, DNAJC10, EPS15, EBP, PTP4A1, ETF1, ASAP1, CDCA8, NTAQ1, AMIGO3, MAT2A, GSR, HGD, RASA2, TOM1L2, CCDC77, MKRN2, FDFT1, SCMH1, MFF, RMC1, ATP1A1, RHBDD1, PPM1A, PEX10, ZNF385B, EYA3, SELENOT, SLC44A4, LMAN1, ACAD8, CLDN8, PDIA4, CREB3L4, PNPT1, RALY, INIP, EXOSC3, PLA1A, UQCC2, AR, ADAMTS8, GBP3, ZNF678, GNB4, CNTRL, GOLPH3, RGS4, RAB27A, CDK6, SLCO2A1, EDEM1, NEDD4L, RAB5IF, EIF2S1, HEG1, LRRC8B, TAF1A, HEBP2, GADD45G, FPGS, RPA3, RIC8B, NT5DC3, TM4SF18, FASN, MBD2, AKAP12, NPR3, LRRC40, SRPRB, GNAI3, SLC15A2, KYAT3, CLEC16A, SLC39A3, WFS1, RNF14, FZD5, ANXA5, CHRNA5, C1orf21, FOXRED2, COG5, ATP5PD, HERC4, NDRG1, SPOUT1, CDC14B, FAM107B, ITGA10, FGD4, FUNDC1, ABCD3, BMPR1B, TONSL, RAB3B, ADM2, KIFAP3, PLEK2, SDK1, SLC44A5, FTSJ3, RHOB, HOXA11, KRT5, TRIM52, DPM3, RARB, PPIA, B2M, ATAD2, EPS15L1, LRRCC1, SLF1, SQLE, PAIP2B, KCTD6, IQCB1, SLC35B4, MAP3K7, CRYM, USP33, ALDH3A2, UBE2H, ZDHHC9, SLC3A2, MCM3, TNFRSF10B, C9orf152, ARSG, HERC5, SLC71A2, THRAP3, MAFB, LRRC59, LYPLAL1, AP3S2, NUDT9, ATP5MC1, H2BC15, CENPN, ARL4A, ZNF706, PPFIBP2, OTULINL, WIPI1, POU6F1, SLC25A33, DGKZ, LMO7, NKX3-1, THOC5, LIN7B, PLEKHA6, AGPAT5, CDC23, PIGH, PMEPA1, RALGPS2, GCNT2, TMTC2, UBE2N, SCFD2, TNFSF4, LAMA1, PICALM, ACSL3, CREB1, ALDH1B1, VAPA, AP1G1, ATP7B, SPTB, HELLS, ZZEF1, NUP98, FEN1, PIGM, IMPDH1, PPTC7, CRELD2, SH3BP4, FZD1, MPHOSPH10, NELFCD, VNN2, RNF135, TNFAIP3, AKAP1, ABAT, YDJC, SLC25A30, RTN4IP1, FADS2, SLFN11, NXPE3, GCNT1, ZNF883, PTPN21, TMEM109, BCAP29, TRIM47, ARHGAP1, ZNF592, RER1, POP1, HERC3, ARF1, TMED5, IFNAR1, NR4A1, CLIP2, SNTB2, EPB41L4A, CSTF2T, COQ10B, NOLC1, MBNL1, SOX9, PTCH1, NIBAN1, BBS4, USP5, STK39, PAK1IP1, TMEM14A, NR2F2, AP1B1, SH3RF2, COG3, STK17B, PDE9A, WDFY2, SCOC, MAGOHB, SLC1A5, TTLL12, NFIC, PSMC2, TMEM87B, PRIM2, PSPH, TREX1, CDK2AP1, G3BP1, PTPRM, ZNF551, ZC3H14, CREB3L2, BPNT2, SERP1, RALBP1, SLC16A6, OLA1, MYBL1, ALDH1L2, HMGB3, FYRD1, SSX2IP, PTPN9, KIAA0232, SYBU, PPARGC1B, SOCS2, ELAPOR2, POT1, DIMT1, MICAL1, TAF4B, KLF15, THYN1, TIMCC, NANS, SH3GLB1, TPM1, MMAB, EPN2, MGAT2, THUMPD1, CCDC138, LIN7A, PDK4, ANKRD37, TMEM79, TGM2, SREBF2, RBBP8, RPL5, APPBP2, EFNA5, IQGAP3, STEAP3, YWHAQ, SASH1, NOL8, MAP3K6, PACS1, FHDC1, TERF2IP, YAE1, GNMT, LGI2, TBC1D15, KCNQ5, PMVK, TEX2, CSNK1A1, RASSF3, PCGF6, GUCY1A1, MIX23, EIF3I, CAP2, PWWP3B, MCUR1, CALU, ZNF485, BMPR1A, RASSF1, ANGPT2, GINS2, LRCH1, IFRD2, GPI, PPP1CB, MPZL2, HS3ST1, CETN3, LRP12, SNAPC2, PPFIBP1, CREM, ELOVL7, ENDOG, HAUS6, SPATA13, ANKH, KCMF1, MTNAP1, ARL5B, ARF4, TSEN15, DAGLB, SLC41A1, TSPYL2, HLA-DQB2, OFD1, CNTNAP2, FAM135A, HSD17B7, APIP, SCML1, MYDGF, CEP43, NETO2, RC3H2, PIH1D1, TMEM70, PGC, ASCC3, MCUB, H4C8, SLC4A7, CD74, CMAS, FARSB, GLRX2, CANX, TMEM68, ELOC, TSC22D1, TMEM41B, PRMT2, GLYATL1, ALDH1A3, ATR, AHNAK, BABAM2, SLC39A10, FRK, UTP4, POLR3A, KCNMA1, MCEE, SLC2A1, HOPX, IFT57, GALM, ATP8B2, SLC39A14, THAP5, STYK1, BBX, NOP16, ACOT2, DUSP10, OSGIN2, ALG10, PDZRN3, OSBPL2, SLC17A5, RAB4A, KCTD9, ABCC1, PCYOX1L, RAB3IP, USP43, TBK1, CHD7, PNPO, CFLAR, LIMCH1, RHBDF2, H2AC21, PDS5B, HEXB, POLR1B, TAX1BP3, SLC39A7, HSD17B10, CAMK1, FAM91A1, ZFP69B, PAPSS1, DBI, ODC1, SLC2A9, RNF148, PGM2, PDIA5, CSMD1, TXNDC16, ADAM32, KLK2, ELF1, STOML1, DOCK8, YTHDF3, ESYT2, WDFY4, DDX55, DOCK7, NIF3L1, MMAA, IFT56, GLRX3, GAB2, RPP40, GADD45B, LDLR, DHX35, MAOA, ATP6V0E1, ZFYVE26, ZNF350, NAALADL2, CXCR4, DNAJB9, COPS3, C9orf72, CDC42BPA, MAF, DLG2, F5, NXN, EXTL2, HMGCS1, SLC4A4, B3GALNT2, CRISPLD1, DERL3, PDE12, TUB, UTP15, TMCC3, ERGIC2, TIPARP, EEF2K, C5orf34, MARS2, EFNA1, POLA1, TOE1, TUBA3D, CTSO, CRISPLD2, PLEKHG1, E2F5, PTPRG, APLN, DHODH, CHAF1B, GREB1, ZMIZ1, CDC25A, MEMO1, SLC20A1, ATE1, ABHD2, YIPF1, ARFGAP3, PLPP6, BAALC, PYM1, ABHD3, CNDP2, TXNRD1, DHRS2, FBXO8, CTSL, ZNF529, CDC45, MYO5C, ACIN1, LCP1, RGS5, CYB5A, TIMM44, CEP70, MARVELD2, STIL, WDR41, ARFIP2, TMPRSS2, PPM1K, DIPK2A, FAR1, MID1IP1, PLPP1, DLC1, CYP2U1, MRPL17, TBC1D32, ZNF652, CRY1, AADAT, SMS, IFNGR1, SMAP1, KLK4, TARP, STAG1, NID1, FRYL, VDR, TMEM181, ELOVL6, ATP6V0A2, EPHX2, SKA1, EDC3, H4C4, ZNF501, CNN3, TBC1D16, RAPGEF5, INPP4B, MRPS25
Column: pone.0233899.s011.xlsx-AR_regulated_genes-genes
Caption: Fig 7B and 7C. Lists of the cell-type specific AR-regulated genes are available in **S7 Table**  Expression of 1149 AR-regulated genes compared between cell types.The full gens lists and associated references are presented in the first tab (“AR-regulated genes”). Comparisons between cell types are presented in separate tabs “Endo vs Epi”, “Stroma vs Epi”, and “Endo vs Stroma”.(XLSX)  Click here for additional data file

Genes (225): SV2A, PHF19, GPM6B, SFR1, TNFRSF10A, ATF7IP2, ZMIZ1, TCF21, LGI2, PICALM, FBXO31, NNMT, PFKFB2, ALDH1L2, KCNMA1, SASH1, CYRIA, ADRA2A, SLCO2A1, SLC41A1, HAPLN3, PEA15, PRKCH, AGPAT5, EXTL2, RAB3B, LIN7A, WWTR1, EHD4, CLEC11A, EPB41L4A, NOSTRIN, LDLRAD3, TMEM70, PNP, SLFN11, RAB4A, MRPL17, TNFAIP3, TBC1D1, SPRED1, THBS1, DNMT1, HDGFL3, NETO2, FUCA2, CXCR4, LRCH1, LPL, ATP8B2, ARL4A, MYBPC1, NXPE3, TMPRSS2, CCNYL1, SLC25A25, PTK2B, ADAMTS1, ITGA10, PHACTR2, TM4SF18, PPM1K, F8, TNFRSF10B, WFS1, CRIM1, SOCS2, ATAD2, DNAJC10, SLF1, DPYSL3, SLC39A14, DERL3, LIFR, GNB4, DCN, GNA12, DOCK8, ALG10, PHLDB2, MAP3K6, GBP1, GAB2, ARL5B, LAMC1, IGF1, RAPGEF5, LMNB1, MYBL1, ADAM32, ZFP69B, GADD45B, SSR3, ANXA5, H2BC15, HOPX, TRIM47, RHOF, TM4SF1, ST3GAL4, SLC35B4, SLC23A2, SEC24D, IDH1, HEXB, TSC22D1, BCAT1, CARD8, STC2, PLEKHG1, DGKZ, ELK4, B2M, MBNL1, HEG1, RHBDF2, TGFBR3, ALG6, CCL8, NCAPG, TSKU, RAB11FIP5, CFLAR, MCUB, MRPL33, DBI, GJA1, PTGER4, MICAL1, CCDC141, AKAP12, NPR3, CTSL, SLC4A7, FERMT2, ELOC, NR2F2, FADS1, H3C12, E2F1, RASSF3, CREM, KIF20A, BOP1, AZGP1, KBTBD8, CNN3, SLC20A1, RSU1, MPZL1, TXNRD1, COPS8, ITGB1, PMEPA1, MTMR6, TMCC3, RHOB, ERI1, AVPR1A, ROR1, ANGPT2, SLC1A1, PRKAR2B, ARSG, DGKG, CD74, PLA1A, NID1, SPTB, TMEM109, CSMD1, SLC29A1, EXOC6, CALU, REP15, SLC2A3, SKA1, GNLY, HGD, ISG20, CLIP2, PTPN9, RGS5, LONRF1, NFKBIA, TRIP13, ANK1, RBPMS, SLC16A6, TRAF5, CDC42BPA, ELAPOR2, UBE2E2, GFM1, RGS2, PIK3AP1, WDFY4, HLX, TNS3, CDK2AP1, SPOCK1, EML1, IMPDH1, ESYT2, H4C8, HSPA2, HTRA1, SLC68A1, COL12A1, INSIG1, CSRNP1, UBE2J1, ST8SIA6, APLN, CSGALNACT2, SLC47A1, MTMR2, OTUD1, ADAMTS8, RAB27A, STARD3NL, DLC1, SNAI2, WIPI1, RASSF1
Column: pone.0233899.s011.xlsx-Endo_vs_Epi-endo_vs_epi

Genes (338): AR, ADGRL1, ABCC4, KLK3, CDCP1, ERG28, AADAT, VIPR1, KLF15, CLDN8, YOD1, AMMECR1, DOCK7, SLC29A2, OST4, MAF, HEBP2, LAMA1, GLRX2, CEP70, TYMS, CHKA, SDF2L1, PASK, PTPRM, SLC35F2, MTHFS, TIMCC, SH3GLB1, TOE1, SLC39A7, ASNS, TRPM8, KRT8, GREB1, SETBP1, GLYATL1, PGM3, ATP5MC1, HPGD, HOXA11, STEAP3, CD47, UTP23, FHDC1, GMPPB, ANKH, TACC2, TRIM36, CAP2, DCXR, CRLS1, PDZRN3, MAGOHB, RHOU, GINS2, OSBPL2, DNAH7, FASN, LRIG1, MESP1, CNDP2, CLDN12, TXNDC16, VPS26B, GRPEL2, LRRC8B, SORD, LMAN1, NANS, RDH10, AFF3, USP43, FRK, MOCOS, LSS, TBC1D32, ZNF589, DHCR7, ACACA, ADARB1, CENPN, KCNQ5, MAOA, ADM2, FMO5, TMEM87B, RAB1A, RAB3IP, MERTK, SLC44A4, CRYM, GLYATL2, ATP7B, PPARGC1B, DCAKD, TRAFD1, EAF2, NAAA, PTPRG, GNMT, SND1, UTP15, FOXRED2, PIGM, GMPPA, MARS2, MMAB, ELOVL5, PGC, ZNF165, AKAP1, KLK2, PDIA4, CA3, SPDEF, NT5DC1, PLEKHA6, POP1, C9orf152, TUT7, GRHL1, PER1, ABCA12, RGMB, AMACR, EPHX2, SLC26A3, CREB3L4, MAK, GLB1L2, ALDH1A3, MYDGF, FECH, KCNN2, SCMH1, ZC3HAV1, SLC39A6, AMIGO3, ERRFI1, IFT57, PRIM2, SOX9, KLK4, LMO7, EBP, MCEE, DHRS2, ARFIP2, SLC36A1, RALGPS2, SEC24A, COG5, HELLS, LPAR3, CKB, DYNLL2, PARM1, SLC45A3, TUBA3D, PDK3, CRISPLD1, KRT5, MARVELD2, ELMOD2, NDRG1, SLC15A2, ABHD2, ARRDC1, PYGB, SLC2A9, SEC22C, NEBL, CHRNA2, NDFIP2, ARID5B, UBXN2B, ATAD2B, INPP4B, LAMP3, S100A11, ZNF485, DHCR24, NT5DC3, DSN1, EFNA5, CYP2U1, EZR, FXYD3, ZNF350, ALDH3A2, ACSL3, GPR37, SERTAD3, TIPARP, FBXL8, GHR, HOMER2, TMEFF2, PIGH, SEC24B, PTPN21, TARP, CDK6, ORM2, STK39, PSMC2, MBOAT2, CDC14B, CTH, ADAT2, KRT19, UGT8, FDFT1, ACADL, NUDT9, SMS, PLPP6, FEN1, FZD1, TBC1D8, MTMR1, FHL2, UQCC2, ZNF385B, STYK1, UAP1, ATP5PD, C1orf21, TUB, ACAD8, STEAP4, BMPR1B, RHOBTB3, ZNF613, SLC25A33, CYB5A, DSG2, SLC25A37, TMEM79, DERL2, NHERF1, E2F5, SH3BP4, CROT, B3GALNT2, ARL1, MMP10, SSX2IP, GOLGA4, MTHFD1, TPD52, PSMD8, GOLM1, SLC44A5, CANT1, BMPR1A, PLEK2, L3MBTL3, PBX3, NAALADL2, NAT1, PC, CA13, TMTC2, ACOX1, PPM1A, SLC2A1, RARS2, C10orf143, SERP1, MLPH, SPCS2, VDR, FGD4, SH3RF2, FAM135A, CLGN, CDIN1, TMEM268, SUPT16H, PDE9A, IGF1R, MRPS23, SLC4A4, PAK1IP1, PPFIBP2, SMPD2, NCAPD3, HSD17B4, WWC1, TOM1L2, SHROOM3, MCCC2, ATP1A1, F5, GSR, CAB39L, BBX, BORA, TTLL12, IQGAP2, PAIP2B, LANCL2, RAB14, ELOVL7, POLA1, SLC22A5, CBLL1, MPZL2, ABAT, HMGCS1, PWWP3B, SLC17A5, LRRFIP2, CNTNAP2, VEGFA, TTC12, JPH1, CD44, BBS4, NKX3-1, FZD5, PAPSS1, ALG14, VNN2, DNAJC3, ACTA2, ZBTB16, HK2, ZFP36L1, NUDT16L1, ASCC3, SDK1, TMEM41B, BAALC, GPT2, SEC14L2
Column: pone.0233899.s011.xlsx-Endo_vs_Epi-Unnamed_1

Paper: PMC7316257 (part 1 of 2)
